Paper: PMC2746946
Gene lists read by software from the paper's tables and supplementary files (Rummagene). Names were converted to human gene symbols, whatever the organism studied; row order is not kept.

Column: v1.xml-Table_2-Locus
Genes (14): INS, KCNJ11, TCF7L2, BCL11A, IGF2BP2, DCD, HHEX, CDKAL1, VEGFA, THADA, ADAMTS9, SLC30A8, JAZF1, NOTCH2
